Paper: PMC12894390
Source: Rummagene, which extracts columns of genes from supplementary tables. Genes are given as human symbols even where the study used another organism, and not in the table's order.

Column: Table1.xlsx-Table_S8-Table_S8_The_LASSO_regression_coefficient_of_MDD_genes
Genes (6): TMEM43, OR52N4, MISP3, C1orf174, SLC25A20, L3MBTL4

Column: Table1.xlsx-Table_S14-Table_S14_Diversity_of_HLA_gene_expression_between_Control_and_CVD_samples
Genes (19): HLA-A, HLA-DOA, HLA-E, HLA-DQA1, HLA-F, HLA-DQB2, HLA-B, HLA-DMA, HLA-DRB5, HLA-DRA, HLA-DRB1, HLA-DOB, HLA-C, HLA-DPA1, HLA-G, HLA-DQB1, HLA-DPB1, HLA-DQA2, HLA-DMB

Column: Table1.xlsx-Table_S15-Table_S15_184_genes_shared_by_MI_and_HF
Genes (183): BCO2, RPAP2, MKNK1, CHD7, NUP155, ZFPL1, FARSB, AGL, TRIB2, SLC25A20, CTSZ, PIGZ, CRTAP, MRPS27, L3MBTL4, MISP3, PLIN2, DDX6, DEF8, TPP1, AKTIP, ANKRA2, IGF2BP2, AIDA, TRPC1, GALNT12, ZNF746, NAGK, SLC6A12, MSL2, NXF1, DOCK9, ARHGEF11, RAPGEF6, C1orf174, TPST1, PTPRK, DDHD2, G0S2, GSPT1, TRAK2, CD47, ADM, SURF1, TMEM43, ICAM1, TMEM106A, TTC13, OR52N4, BTD, DUSP11, SLC39A10, SNAPC2, ICA1, ZNF138, FOSL2, API5, PPFIA1, MFSD8, ZNF710, ZNF655, TMEM161B, FANCD2, SLC30A7, SP140L, NFIA, PGS1, CDNF, MTO1, USPL1, HRH2, KPTN, ATP11B, STT3B, BIRC3, KLHL27, ZNF148, MYCBP, BTBD9, SOCS3, RRBP1, TSGA10, PIK3IP1, ZFP14, ANKAR, SULF2, FKBP14, TNFAIP6, LY6G5C, PTN, ZNF83, ZCCHC7, HEATR5B, WAC, ATE1, AIFM3, PDS5A, CD86, PDE7A, VASP, MGAM, ARID4A, ZBTB1, MAP3K3, RNF144A, ORAI3, KCNK6, CITED2, GPAM, GADD45B, NAP1L4, SETD2, TMEM67, PDE8A, GOLGA4, PRIM1, FCAR, SMAD4, ZFP36, SOX4, SEC61A2, E2F5, SECISBP2, VAMP4, FAM76B, NPAT, ETS1, ZNF248, DENR, SFXN2, CCNT2, FOSB, TPP2, ZNF738, FBXO3, RAD1, KLHL3, C2, BTAF1, CSTA, MTAP, TAF4B, ZNF93, ITPKC, MALT1, ZNF507, ST6GAL1, METTL6, MYEF2, ISM1, TRMT11, ZNF181, LAMC1, VDR, GRAMD4, ZNF516, ZNF486, SVIP, PHF21A, STARD13, NRP2, OSBPL5, STAMBPL1, PLEKHG1, IL1B, FNBP4, DHRS4L2, PPP1R11, DUS4L, KLHDC1, RANBP9, SEC24B, ANKIB1, BIRC6, COQ10A, ALG10B, KRIT1, LRCH3, ZNF451, RABAC1, DCLRE1B, LRPPRC, PPP1R14B

Column: Table1.xlsx-Table_S18-Unnamed_4
Genes (15): HLA-DMA, HLA-E, HLA-DOB, HLA-F, HLA-C, HLA-DQA2, HLA-DQB1, HLA-A, HLA-DPB1, HLA-DMB, HLA-DRB5, HLA-DQB2, HLA-B, HLA-DRB1, HLA-G
